Paper: PMC4860148
Gene lists read by software from the paper's tables and supplementary files (Rummagene). Names were converted to human gene symbols, whatever the organism studied; row order is not kept.

Column: v1.xml-Table_2-Symbol
Genes (75): FA2H, DST, EHBP1L1, TCTN2, ERMAP, UMOD, CAPN9, SYK, TGOLN2, DPEP1, TMPRSS5, PRSS2, PI4KB, NAALAD2, FOLH1, GLT8D2, MED24, ELMO2, GJA9, IL23A, TCF21, KLK3, SPIB, KCNK7, HSD3B1, ITGB4, MAPK1IP1L, KAZALD1, USP33, POLD4, CSHL1, MTFR1, AIP, PGK2, PRR16, RIMS2, IRF3, MTNAP1, NAPG, DICER1, EPHA1, PDGFC, RBMXL2, TXN2, SLC6A14, HLF, HOXD12, C12orf43, CRYBA4, RPL36, STC2, PLPPR3, NAA60, DBH, CD79A, ATG13, SARDH, VPREB3, SIPA1, B4GALNT1, PRUNE2, RABL2A, NCAM1, VRK3, QKI, BCL11A, BAG6, CBX5, DCAF7, ADAMTS13, MAP7, WEE1, C1RL, COMMD4, HRH1

Column: v1.xml-Table_3-Gene_symbol
Genes (41): ADD1, VRK3, THY1, IDS, GM2A, ADAMTS13, UBR4, MAGEA9, HECTD4, FAM149A, GALNT2, TP63, RABGAP1, SSH1, BSDC1, SYP, PVR, GOLGB1, SERPINB13, CHPF2, TP53BP1, ESR1, ASPHD1, FRMD4B, SRD5A1, PPP1R15A, LDLR, RAD54L, HLF, CLEC4M, CEMIP2, AAR2, ZNF304, TGOLN2, ABCG1, OAZ3, GON4L, CDIPT, KLHDC10, DYNC1H1, MTF1
